Paper: PMC8350682
Gene lists read by software from the paper's tables and supplementary files (Rummagene). Names were converted to human gene symbols, whatever the organism studied; row order is not kept.

Column: atm-09-14-1120.nxml--Primers
Caption: expressions were calculated adopting the 2-ΔΔCT method. All analyses were repeated three times. See **Table 1**  Sequences of specific primers used in RT-qPCRForwardβ-actinIL-1βIL-6IL-17TNF-αCOX-2EP1EP2EP3EP4NGFTRPV1Nav 1.3Nav 1.7BDNFNPY
Genes (10): BDNF IL17A IL6 NGF NPY PTGER1 PTGER3 PTGER4 PTGS2 TRPV1
